Source: Rummagene, which extracts columns of genes from supplementary tables. Genes are given as human symbols even where the study used another organism, and not in the table's order.

Genes (1198): AACS, AARS1, AATF, ABCA5, ABCB1, ABCD3, ABHD12, ABHD2, ABHD3, ABLIM1, ACAA2, ACO1, ACO2, ACTR1B, ACVR1, ADAR, ADCY1, ADGRG1, ADK, ADM, ADPRS, ADRM1, AEN, AFG3L2, AGAP6, AGAP9, AGFG1, AGT, AHSA1, AIFM1, AIG1, AIMP1, AKTIP, ALDH18A1, ALDOA, ALDOC, ALG3, ALKBH3, ALKBH5, ALPK3, ALS2, AMPD3, AMY2A, ANAPC1, ANG, ANGEL2, ANKH, ANKHD1, ANKRD12, ANKRD18A, ANKRD39, ANKRD42, ANKZF1, ANXA11, ANXA2, AP1AR, AP1G2, AP3B2, API5, APLP2, APOL2, APP, APTX, ARF3, ARFGAP3, ARFGEF2, ARFIP2, ARHGAP44, ARHGAP5, ARHGEF10L, ARHGEF35, ARID5B, ARIH2, ARL2, ARL8B, ARPC1A, ARPC2, ARPC5L, ARVCF, ASAH1, ASCC2, ASNS, ASPH, ATAD1, ATG13, ATP13A3, ATP1A1, ATP6V0A1, ATP6V0D1, ATP6V1C1, ATP6V1E1, B2M, B3GAT3, B3GNT5, B3GNT9, B4GALT4, BAG3, BAG5, BAG6, BBIP1, BCAP31, BCAT2, BCL2L1, BCL7B, BECN1, BEND7, BET1L, BLOC1S6, BLVRA, BMERB1, BNIP2, BOD1L1, BRI3, BRMS1, BSDC1, BTD, BTG3, BUD31, C11orf58, C1orf174, C2CD4B, C6orf89, CACNA1D, CACYBP, CAMK2N2, CARS1, CAST, CBFB, CBR1, CBR3, CBX7, CC2D1B, CCAR2, CCDC107, CCDC28A, CCDC59, CCNC, CCND3, CCNG1, CCNQ, CCS, CCT5, CCT7, CD151, CD99, CD99L2, CDC37, CDC37L1, CDC42BPB, CDC50B, CDC73, CDCP1, CDIP1, CDK11A, CDK5RAP2, CDKN1A, CDR2, CDYL, CEBPG, CELA2A, CELF6, CENATAC, CENPC, CERK, CERS5, CFL2, CHGB, CHMP2A, CHMP2B, CHMP4B, CHPF2, CHRAC1, CIAO1, CIART, CIB1, CIRBP, CIRSR, CKMT1B, CLCC1, CLDN12, CLIP1, CLIP4, CLPTM1L, CLSTN1, CLTA, CMPK1, CNDP2, CNKSR3, CNOT8, COA5, COA6, COBL, COBLL1, COG1, COG2, COPA, COPG1, COPS7A, COQ10B, COQ8A, COTL1, COX19, CPE, CPEB4, CPLX2, CPNE3, CPNE8, CREB3L2, CREBZF, CRELD2, CRH, CRY2, CRYL1, CSDE1, CSPP1, CSRNP1, CTBP1, CTNNA1, CTSA, CTSB, CTSD, CTSL, CTTN, CUEDC2, CUL1, CUL4A, CWC25, CYB5R1, CYFIP1, CYLD, CYP3A5, CYSTM1, D2HGDH, DAP, DAP3, DAPK2, DARS1, DAZAP1, DAZAP2, DBNDD2, DCAF1, DCTD, DCTN1, DCUN1D4, DDB2, DDIT3, DDOST, DDR1, DDRGK1, DDX19A, DDX24, DDX27, DDX39A, DDX3Y, DDX41, DDX50, DEAF1, DEF8, DEK, DEMA1, DENND11, DEPP1, DHPS, DHRS2, DHX8, DIAPH1, DIDO1, DIP2B, DMAC2, DMAC2L, DNAJA3, DNAJA4, DNAJB12, DNAJB2, DNAJC12, DNAJC3, DNHD1, DNTTIP2, DOCK9, DPH7, DPM1, DPM2, DTD1, DTNBP1, DTX3L, DUSP23, DUSP3, DXO, DYNLT3, EAF1, EAPP, EBNA1BP2, ECHDC2, EDEM1, EDIL3, EEF1D, EEF1G, EEIG1, EID3, EIF1AY, EIF2AK1, EIF2AK2, EIF2B1, EIF2S2, EIF3B, EIF3D, EIF3H, EIF4B, EIF4G3, EIF4H, ELAPOR1, ELP5, EMC3, EMC4, ENO1, ENO2, ENPP2, EPAS1, EPB41L3, EPB41L4B, EPCAM, EPS8L2, ERCC3, ERCC5, ERLEC1, ERO1A, ESYT1, ETFB, ETFRF1, ETNK2, EWSR1, EXOC1, EXOSC6, EZH1, FADS1, FAF1, FAF2, FAM120A, FAM120B, FAM135A, FAM167A, FAM168B, FAM177A1, FAM199X, FAM219A, FAM47E-STBD1, FAM50A, FASTKD5, FBL, FBXL16, FBXO21, FBXO7, FBXW4, FDPS, FEM1C, FKBP2, FKBP4, FKBP5, FLOT1, FNIP1, FOCAD, FOXJ3, FTL, FUCA2, FYB2, G3BP1, G3BP2, G6PC2, GABPB2, GAD2, GADD45A, GAK, GALNT11, GBA1, GBA2, GCLC, GCLM, GDA, GDF15, GGA2, GHITM, GID8, GIGYF2, GLO1, GNA12, GNL2, GNPDA1, GNPTG, GNS, GOLGA2, GOLGA3, GOLGA4, GORASP1, GOSR2, GPRASP1, GPSM2, GPX4, GRIA2, GRIPAP1, GRN, GSR, GSS, GSTA1, GSTO1, GTF3C5, GUF1, GYG1, H1-0, H1-2, H3-3B, HABP4, HADHA, HAGH, HAX1, HDLBP, HERC1, HERPUD1, HEXA, HEXB, HGS, HIBADH, HIVEP2, HIVEP3, HLA-A, HLA-B, HLA-C, HLA-E, HLF, HMCES, HMGB1, HMGCL, HMOX1, HNRNPF, HNRNPR, HOOK2, HOPX, HPRT1, HSF4, HSPA13, HSPA1A, HSPA1B, HSPA4L, HSPA6, HSPA9, HSPB1, HTATIP2, HTT, HYI, IARS1, IBTK, ICA1L, IDH3A, IDNK, IDS, IER3, IFI27L1, IFI30, IFNGR1, IGF2R, IGFBP7, IK, IL17RB, IL6R, ILKAP, ILRUN, IMP4, INA, INHBA, INPP1, IQCN, IRAK1, ISCU, ITGB5, ITM2B, ITPR3, ITPRID2, JADE1, JAK1, JAZF1, JMJD1C, JMJD6, KAT5, KCNK1, KCNK17, KCNK3, KCNMA1, KCTD10, KDELR1, KDM3B, KDM5D, KHNYN, KIF13A, KIF1B, KIF3B, KIFC2, KLC1, KLC2, KLF6, KLF9, KPNA6, KRAS, KXD1, LAMP1, LAMP2, LAMTOR1, LAS1L, LCMT1, LDLR, LDLRAP1, LGALS3BP, LGALS8, LIMCH1, LMAN1, LMBRD1, LMNA, LMTK2, LONP1, LONP2, LONRF2, LPIN2, LRIG1, LRP11, LRP2BP, LRRC37B, LRRFIP2, LTAP1, M6PR, MAB21L3, MACF1, MACO1, MAD2L2, MADD, MAEA, MAFG, MAGEF1, MAGI1, MAN1C1, MAN2A2, MAN2B2, MAP2K3, MAP3K2, MAP7D1, MAPK1IP1L, MAPK8IP3, MAPK9, MAPKAPK2, MAPRE2, MARCHF7, MARF1, MARK1, MBD1, MBNL2, MBTPS1, MCM3AP, MCOLN1, MCUB, MED10, MED28, METTL15, METTL16, METTL25B, METTL5, MFN2, MIA2, MICAL3, MICU1, MICU2, MMUT, MPHOSPH10, MPP2, MRFAP1, MRNIP, MROH1, MRPL46, MRPL58, MRPS15, MRPS18B, MRPS5, MRPS7, MRPS9, MSANTD3, MSI2, MT1E, MTIF3, MTMR10, MTMR3, MTOR, MTUS2, MVP, MXI1, MXRA7, MYDGF, MYEF2, MYO1B, MYO1D, MYO3A, MYO5A, MYO5B, NAGLU, NANS, NAP1L5, NAPA, NAPG, NARS1, NAV2, NAXE, NBR1, NCR3LG1, NDRG1, NDUFA10, NDUFB8, NDUFB9, NDUFS2, NDUFS6, NDUFV1, NDUFV2, NEBL, NEIL2, NELFE, NEU1, NFASC, NFX1, NGDN, NMNAT2, NMRAL1, NOL7, NOMO1, NOMO2, NPAS2, NPIPB3, NPLOC4, NPM2, NPRL2, NPTN, NPY, NR0B1, NR1D2, NR3C2, NSMCE1, NSMCE3, NSUN2, NSUN5, NT5C, NT5C2, NTPCR, NUB1, NUCB2, NUDT15, NUDT22, NUDT9, NUMA1, NUPR2, NUS1, OPTN, OS9, OSBPL2, OSBPL6, OTUD1, OTULIN, P2RX4, PACSIN2, PAFAH1B2, PAIP2, PAK3, PAK6, PALLD, PALM2AKAP2, PAM, PAN2, PAPPA2, PAPSS2, PARL, PARM1, PARP1, PATJ, PBOV1, PBX3, PCBP1, PCBP2, PCK2, PCNP, PCSK2, PDAP1, PDCD4, PDE12, PDE8A, PDHA1, PDIA6, PDXK, PEA15, PEBP1, PEF1, PELO, PEMT, PER1, PER2, PER3, PERP, PET117, PFDN1, PFDN2, PFKP, PGK1, PGM3, PGR, PHF1, PHF8, PHTF2, PHYH, PI4KA, PI4KB, PIGO, PINK1, PIP4K2C, PIP4P1, PIR, PISD, PITRM1, PJA2, PLA2G4C, PLAAT3, PLCE1, PLEKHA1, PLEKHB2, PLEKHF2, PLOD2, PLPBP, PLPP5, PLXNA2, PMM2, PNLIP, PNMA2, PNN, POGK, POLDIP2, POLR2F, POLR2H, POP5, PPCS, PPFIA1, PPIE, PPIL4, PPIP5K1, PPL, PPM1A, PPM1L, PPME1, PPP1CB, PPP1R1A, PPP1R7, PPP2R5A, PPP3CC, PPT1, PQBP1, PRDX1, PRDX5, PRKAG2, PRKCH, PRKD2, PRMT2, PRPF19, PRPF31, PRPF6, PRPF8, PRPSAP1, PRR13, PRSS3, PRUNE2, PSAP, PSEN2, PSMB1, PSMB2, PSMC1, PSMC3, PSMC5, PSMC6, PSMD12, PSMD2, PSMD4, PSMD7, PSME1, PSME2, PSMF1, PTGES3, PTGR1, PTGR2, PTPMT1, PTPN11, PTPRN, PURA, R3HDM2, RAB11FIP1, RAB11FIP5, RAB12, RAB17, RAB21, RAB24, RAB39A, RAB39B, RAB3GAP2, RAB7A, RAD17, RANGAP1, RAP1B, RAP1GAP2, RAPH1, RASD1, RASGRF1, RB1CC1, RBL2, RBM14, RBM14-RBM4, RBM23, RBM27, RBM28, RBM42, RBM6, RCAN2, RCAN3, RCOR3, RDH11, REEP4, RELA, RER1, RETREG2, RFC1, RGL2, RGN, RGPD8, RGS11, RHOB, RHOQ, RIC3, RIN1, RIN2, RIPK1, RLIM, RNF113A, RNF114, RNF115, RNF141, RNF157, RNF180, RNF181, RNF185, RNF187, RNF19A, RNF19B, RNF213, RNF220, RNF6, RNH1, RNPC3, RORA, RPL11, RPL36A-HNRNPH2, RPN2, RPRD1B, RPS20, RPS4Y1, RRP12, RSPH1, RTCB, RTF2, RTN4, RUFY2, RUFY3, SAFB2, SAMD8, SAP30BP, SAR1A, SARAF, SART3, SAT2, SBDS, SCAMP5, SCD, SCG2, SCG3, SCG5, SCGB2A1, SCGN, SCOC, SCPEP1, SDF2L1, SEC16A, SEC22C, SEC23B, SEC24C, SEC31A, SECISBP2, SEL1L, SEMA5A, SEPTIN3, SEPTIN8, SERP1, SERPINA3, SERPINB6, SESN1, SESN2, SETD7, SF3B2, SGMS2, SGPP2, SGSM1, SGSM2, SH3GL2, SH3YL1, SHISA9, SHISAL2B, SHMT2, SIAE, SIK2, SIL1, SLC17A5, SLC1A4, SLC23A2, SLC25A39, SLC2A13, SLC35B2, SLC35D2, SLC39A14, SLC39A7, SLC3A2, SLC66A1, SLC7A1, SLC9D1, SMAP1, SMC5, SMCR8, SMIM29, SMN2, SMPD1, SMURF1, SNAP91, SND1, SNF8, SNRK, SNRNP200, SNX1, SNX14, SNX19, SNX29, SNX9, SORBS3, SORT1, SPAG7, SPATA20, SPCS2, SPDYE6, SPEG, SPG21, SPG7, SPIRE1, SPR, SPRYD3, SPTB, SPTBN1, SPTBN4, SQSTM1, SRD5A1, SRGAP2, SRGAP2B, SRP72, SRPRA, SRSF4, SRSF5, SSR1, SSR3, SSU72, ST13, ST14, ST3GAL5, STAG2, STAT1, STAT3, STRADA, STUB1, STX16, STX3, STXBP1, STXBP5, STXBP6, SUCLG2, SUGT1, SULT4A1, SUMO1, SUN1, SUOX, SUPT5H, SURF1, SURF2, SURF4, SUSD1, SUSD4, SVIP, SYBU, SYF2, SYN1, SYNE1, TACC1, TACO1, TAF7, TALDO1, TANC2, TANGO2, TAPBP, TATDN1, TBC1D8, TBC1D9, TBCE, TBL1X, TCEA1, TCEAL8, TCF25, TENT2, TFIP11, TGOLN2, THAP6, THRA, THRAP3, THRB, TIMM10, TIMM22, TIMP1, TM2D3, TM9SF3, TMBIM1, TMBIM6, TMC4, TMED10, TMED5, TMED7, TMED9, TMEM106B, TMEM129, TMEM141, TMEM14B, TMEM167B, TMEM176B, TMEM200A, TMEM208, TMEM209, TMEM219, TMEM234, TMEM248, TMEM33, TMEM42, TMEM43, TMEM54, TMEM61, TMEM65, TMEM9B, TMOD1, TMUB2, TMX4, TNFRSF12A, TNFRSF14, TNFRSF1A, TNRC6A, TNS3, TOLLIP, TOM1, TOMM34, TOX4, TP53BP1, TP53BP2, TPD52, TPM2, TPM3, TPP1, TPP2, TPRG1L, TPRKB, TRAFD1, TRAM1, TRAPPC12, TRAPPC2L, TRAPPC9, TRIM13, TRIM4, TSC22D1, TSN, TSNAX, TSPYL1, TSPYL2, TSR2, TSR3, TSSK3, TSTD2, TUBA1A, TUBG2, TUBGCP4, TULP4, TVP23B, TXLNA, TXN, TXNL1, U2AF1, U2AF1L4, UAP1L1, UBA2, UBC, UBE2B, UBE2G2, UBQLN1, UBQLN2, UBXN6, UCHL5, UFD1, UFM1, UGDH, UHMK1, UNC50, UNC5CL, UNC79, UPP1, URGCP, USP2, USP22, USP30, USP36, USP38, USP7, UTP3, UTY, VAMP3, VAPA, VAV2, VCF1, VCP, VOPP1, VPS11, VPS13C, VPS13D, VPS33A, VPS37A, VPS37C, VPS39, VPS4A, VRK2, VWA5A, WASHC1, WASHC2C, WASHC4, WBP11, WDFY2, WDR43, WDR45B, WDR5, WDR59, WDR7, WFS1, WHRN, WNT4, WSB2, XBP1, XPC, XPR1, YARS1, YBX1, YOD1, YTHDC1, YWHAH, ZBTB21, ZBTB24, ZBTB25, ZBTB38, ZBTB4, ZBTB43, ZC3H6, ZC3H7A, ZDHHC4, ZFAND2A, ZFAND3, ZFAND5, ZFC3H1, ZFP91, ZFPL1, ZFYVE27, ZMYND8, ZNF24, ZNF275, ZNF292, ZNF32, ZNF395, ZNF460, ZNF507, ZNF516, ZNF622, ZNF652, ZNF655, ZNF706, ZNF83, ZNF91, ZNFX1, ZNRD2, ZRSR2
Column: supp_db15-0039_DB150039SupplementaryData3.xlsx-supplemental_table3_heatmap_clu-Unnamed_1
Caption: Supplementary Data

Genes (479): A1CF, ABHD14A, ABHD15, ABTB3, AFP, AKAP12, ALDH1B1, ALYREF, AMBP, ANK2, ANXA4, AP1G1, AP2S1, APBB1, APLP1, APOA1, APOC1, APOC3, APOH, ARF5, ARGLU1, ARHGEF28, ARL5B, ARRDC4, ARX, ASS1, ASXL3, ATF6, ATP2B1, ATP2B4, ATXN7L1, AURKAIP1, BAD, BAMBI, BCAR1, BCL2L2-PABPN1, BEX3, BIRC6, BSCL2, BSG, BTAF1, BTG1, C1orf198, C1orf210, CACNA1A, CACNB2, CALY, CAMTA1, CAPZA1, CASTOR2, CBFA2T2, CBX6, CCDC86, CCNL1, CDC42EP4, CDH1, CDK10, CDO1, CEP126, CEP85L, CERCAM, CERS1, CHGA, CHKA, CHKB, CLIC1, CLU, CMTM6, CNOT2, CNTN4, COL27A1, COPE, COPS3, CREM, CRIP1, CRYBA2, CSGALNACT1, CST3, CTNND1, CTNND2, CYB5D1, CYCS, CYTH1, DACH1, DCAF6, DCC, DCUN1D3, DDAH1, DDC, DDX52, DERA, DHX15, DMD, DNPH1, DOP1B, DOT1L, DPP4, DSC2, DUSP12, DYNC2I2, DYNLT1, ECH1, EDC4, EFNB3, EIF4A3, EIF5, EIF5A, ELF1, ELF2, ELL2, EMC10, ENPP1, ENSA, EOLA1, EOLA2, ERG28, ERGIC3, ESRRG, EXOSC10, EZR, F10, F11R, FABP1, FABP5, FAM107B, FAM110B, FAM131C, FAM234A, FBLL1, FBRSL1, FBXL5, FBXO9, FCHSD2, FEV, FNTA, FRS2, FXYD3, FXYD5, FXYD6, G6PC3, GAA, GAB1, GATM, GC, GCG, GCH1, GCNT1, GFOD2, GLI3, GLS, GNAI1, GNB2, GNG10, GNG5, GPC6, GPR119, GPR3, GRIK2, GRINA, GSTA4, GSTK1, H2AC19, H2BC21, H4C14, HIGD1A, HIGD2A, HMGB3, HMGN2, HMGN3, HNRNPA1, HPN, HPS1, IFI6, IFRD1, IMPA2, INSR, IP6K2, IQSEC3, IREB2, IRX1, IRX2, ITGB1, ITM2C, ITPK1, ITPR1, JMJD8, JPT1, KANK1, KCNH6, KCNIP1, KCNJ3, KCNMB2, KCTD12, KCTD3, KDELR2, KIAA1549L, KIAA1671, KIF12, KL, KLF11, KLHL3, KRT19, KRT8, LAMB1, LBH, LCLAT1, LDB2, LDHA, LEPROTL1, LIMA1, LMO7, LOXL4, LPAR1, LPGAT1, LRRC4, LSM2, LTBP3, MACROH2A2, MAFF, MAGED1, MAGI2, MAMLD1, MAN2A1, MAP3K15, MAP3K4, MAPK3, MAPK6, MARCKS, MBOAT2, MBOAT4, MBOAT7, MCRIP1, MDK, MED15, MIA2, MICOS10-NBL1, MIDN, MMP16, MOB4, MPC2, MPDU1, MS4A8, MVD, MYH10, MYL12B, MYO10, MYSM1, MZT2A, N4BP2, NASP, NAT14, NDRG3, NDUFA3, NDUFS3, NDUFS8, NECAB2, NECAP1, NEDD9, NFIL3, NFKB1, NME4, NPDC1, NPIPB15, NPNT, NRBF2, NRP1, NRXN1, NSG2, NT5C3B, NT5DC3, OCRL, PAFAH1B3, PBX1, PCBD1, PCF11, PDE3B, PDK4, PDZD2, PEG10, PGAP1, PIGS, PIN1, PKIG, PLEKHJ1, PLIN3, PLPPR1, PLPPR2, PLPPR4, PLXNB1, PMPCA, PNP, POLB, POLDIP3, POLR2I, POLR2L, POLR2M, POU6F2, PPIA, PPP1R13B, PPP1R14C, PPP1R3B, PPP1R9A, PPP2CA, PPP2R1A, PPP3CA, PPP5C, PPP6R2, PPRC1, PRAF2, PRCC, PRKACA, PRKCE, PRTFDC1, PTBP2, PTP4A1, PTP4A3, PTPA, PTPRD, PTPRT, PTRHD1, PUM1, PYROXD2, QDPR, QSOX1, RAB11A, RAB11B, RAB25, RAB3A, RABGEF1, RAP1A, RAPGEF4, RAVER1, RBBP6, REC8, REL, RFX6, RGL3, RGS4, RHOA, RIMBP2, RLF, RNF139, RNF150, RPRD2, RPS6KA3, RTN1, RYBP, S100A10, S100A13, S100B, SAMD5, SCAF4, SCAND1, SEC14L1, SEC31B, SELENOH, SELENON, SELENOP, SERINC5, SERPINA1, SETD2, SEZ6L, SEZ6L2, SF3B4, SFPQ, SGTA, SH3BGRL, SH3KBP1, SH3PXD2A, SH3RF1, SIDT2, SIMC1, SIN3B, SIPA1L3, SKIL, SLC22A17, SLC25A22, SLC25A44, SLC35A2, SLC38A4, SLC39A13, SLC40A1, SLC41A1, SLC41A2, SLC6A8, SLC7A14, SLC7A2, SLC7A8, SMAP2, SMARCA1, SMIM24, SMOC1, SNED1, SNRPB, SNRPG, SORBS1, SORD, SOX5, SPATS2L, SPOCK3, SPPL3, SRSF7, SS18L2, SSBP4, SSTR1, SSTR2, SSX2IP, ST7, STAT4, STK32A, STK32B, SYNGR2, SYNPO, SYT17, TAF10, TCEAL5, TCTA, TENT5A, TET2, TICAM1, TIMM17B, TJP2, TLE2, TLE3, TM4SF1, TMED4, TMED8, TMEM164, TMEM236, TMEM45B, TMEM51, TMEM88, TMSB10, TNFRSF19, TNKS, TOX3, TP53I13, TPD52L1, TPST1, TRAF4, TRAPPC14, TRNP1, TSPAN3, TSPAN33, TTC19, TTN, TUBA4A, TUSC3, TXNDC5, UBALD2, UBB, UBE2A, UBE2D2, UBE2G1, UFC1, UGT8, UPF1, UQCR10, USH1C, USP15, USP27X, VGF, VPS28, WDR77, WEE1, WFDC2, WWC1, YIPF2, ZBTB35, ZC3HAV1, ZDHHC14, ZNF331, ZNF410, ZNF462, ZNF532, ZNF586, ZNF608, ZNF618, ZNF644
Column: supp_db15-0039_DB150039SupplementaryData3.xlsx-supplemental_table3_heatmap_clu-Unnamed_2
Caption: Supplementary Data

Genes (417): AAAS, ABCA3, ABCB6, ABCC8, ABHD4, ABR, ABRACL, ACP6, ACSL1, ACTN4, ACVR1B, ADAM17, ADAMTS2, ADCYAP1, ADPGK, AFF1, AIP, AKAP17A, AKAP8L, AKIP1, AKR1C1, ALG2, AMZ2, ANAPC16, ANKRD40, ANKRD65, ANP32E, APMAP, ARHGEF3, ARL6IP4, ASAP1, ASB8, ASRGL1, ATP2A3, ATRNL1, BACE2, BFAR, BHLHE40, BHLHE41, BMP5, C14orf132, C22orf42, CABP7, CACNA1H, CACNA2D1, CADM1, CALD1, CAMKK1, CAMLG, CAMTA2, CANX, CAPN13, CAPRIN2, CASR, CCDC167, CCDC181, CCDC90B, CCNI, CCPG1, CDC14A, CDC25B, CDKN2D, CFAP91, CHL1, CHPF, CHURC1, CIROZ, CLCN3, CLGN, CLINT1, COMMD9, COQ6, CPD, CREB3, CXXC5, CYP2U1, CYP4V2, CYYR1, DCBLD1, DDX55, DEGS1, DGKD, DGKZ, DHDDS, DHRS7, DHX32, DLGAP4, DNAJB9, DNAJC14, DOCK10, DPP6, DPYSL2, DYNC1H1, ECE1, EDARADD, EDEM3, EEF2, EFNA5, EIF1AD, EIF2D, EIF3A, EIF3G, ELAVL4, ELMO1, ELMO2, ENTPD3, EPB41, EPB41L1, EPHX1, EPRS1, ERMARD, ERO1B, EXOC3, FAM117A, FAM149A, FAM162A, FAM219B, FBXO17, FKBP15, FLCN, FMN2, FNDC3B, FOXN2, FOXO3, FXYD2, GARRE1, GFPT1, GIT1, GLIS3, GLP1R, GLRA1, GMPPA, GOLGA8B, GPAT4, GPS2, GPSM1, GRB10, GREB1, GREM1, GRPEL1, GSN, GTF3C1, GTPBP2, HADH, HARS1, HDAC6, HDAC9, HERC2, HHATL, HIPK1, HM13, HS6ST1, HSD17B7, HSDL1, HUS1, HYOU1, IAPP, IFT22, IGBP1, IGF1R, INS, ISOC1, KCNB2, KCNH2, KCNJ11, KCNQ2, KDM1B, KIAA0319L, KIF1A, KIF5C, KLHL42, LARP1, LENG8, LIMS1, LLPH, LNPK, LRRTM3, MAFA, MAGT1, MAP1A, MAP1B, MAP2, MAPRE3, MAPT, MAST4, MAU2, MBD6, MBNL1, MCF2L2, MCTP2, MDC1, MDM2, ME3, MEGF9, MESD, MGAT4A, MLEC, MLLT6, MLXIPL, MNX1, MPP1, MRPS10, MTDH, MTHFD2, MYH14, NADSYN1, NBPF11, NBPF9, NCOA2, NCOR2, NDRG4, NECTIN3, NEFM, NFE2L1, NFIC, NIN, NKX2-2, NKX6-1, NOL8, NONO, NOP53, NPTX2, NR3C1, OLFM1, OTULINL, OXA1L, P4HB, PARD3, PARP4, PARVB, PAX6, PCSK1, PCYOX1, PDE4DIP, PDIA4, PDX1, PDZD8, PEPD, PFKFB2, PHACTR2, PIGH, PILRB, PKIB, PKN1, PKP2, PLCL2, PLCXD3, PLEKHM2, PLXNB2, PNLIPRP1, PPP1R2, PREB, PRPF18, PRPF3, PRPH, PRSS23, PSMB5, PSME3IP1, PTBP3, PTCH1, PTPN23, PTPN3, PTPRM, RAB15, RAB3GAP1, RALBP1, RALGDS, RASA4, RBBP8, RBCK1, RBM7, RBP4, REG1B, REG3A, RELL1, REPIN1, REPS1, RERE, RFFL, RGCC, RGL1, RGS16, RMND5A, RNF130, RNF20, ROBO1, ROBO2, RPH3AL, RPL36AL, RPL7L1, RPP38, RPS18, RRAGA, RRAGD, RSL24D1, RUBCN, SCAMP2, SCD5, SEC61A1, SEMA4D, SEMA6D, SF3A3, SHC1, SIPA1L1, SIPA1L2, SIRAL1, SIX2, SLC18A2, SLC33A1, SLC35F6, SLC6A17, SLC7A5, SLC8A1, SLMAP, SMAD7, SMIM14, SMIM15, SOCS6, SORL1, SPATA13, SPCS3, SPP1, SPRYD7, SPTAN1, SPTLC1, SREBF1, SSH1, STAM, STIM1, STT3A, STX1A, SUN2, SUSD6, SYNE2, SYT13, SYT7, SYVN1, SZT2, TAF15, TAF1D, TAOK3, TBC1D14, TBC1D4, TBC1D5, TCAF1, TCAF2, TCP11L2, TESK1, TGFBR3, TIMP2, TIPRL, TKT, TLE5, TM9SF1, TMCC3, TMED6, TMEM109, TMEM123, TMEM167A, TMEM17, TMEM175, TMEM181, TMEM184B, TMEM25, TMEM37, TMEM63C, TMOD2, TMX1, TNFAIP3, TNIK, TNIP1, TNS1, TNS2, TOM1L1, TPPP, TRAP1, TRIM8, TRPM3, TSHZ1, TSPAN1, TSPYL5, TTC7B, TTC8, TUBA1C, TUBB2A, TVP23C, TXNDC15, TXNRD1, UBE2E3, UBE3C, UBXN1, UCHL1, ULK3, UNC13B, USE1, UTP14C, VAT1, VAT1L, VEGFA, VLDLR, VTI1B, VWDE, WARS1, WASF3, WBP2, WDR45, WDR74, WLS, WSCD2, XPOT, XRCC1, ZBTB20, ZHX3, ZMIZ1, ZNF483, ZNF770, ZZEF1
Column: supp_db15-0039_DB150039SupplementaryData3.xlsx-supplemental_table3_heatmap_clu-Unnamed_3
Caption: Supplementary Data

Genes (661): AADAT, ABAT, ABCA2, ABHD16A, ABHD17B, ABI1, ABL1, ACADM, ACIN1, ACP2, ACTB, ACTG1, ACVR1C, ADD3, ADGRA3, ADGRL1, ADGRV1, AGO1, AGO3, AGPAT1, AIF1, AKIRIN2, AKT2, AMACR, AMD1, AMPD2, ANGEL1, ANK3, ANKRD36, ANKRD36B, ANKRD52, AP3M1, APOA2, ARF1, ARF6, ARID4A, ARL4A, ATAT1, ATF7IP, ATG9A, ATP11A, ATP5MF, ATP8A1, B4GALT1, BACE1, BAIAP2, BASP1, BAZ2A, BAZ2B, BBLN, BBS1, BBS9, BCKDHB, BCOR, BGN, BRAF, BRD2, BRK1, BRPF3, BSN, BTBD19, BTBD7, BTG2, BZW2, C12orf76, C18orf21, C1QTNF6, C1orf52, C22orf39, C7, CABIN1, CACNG4, CAND1, CAPSL, CARD19, CARD8, CBLB, CBX4, CC2D2A, CCAR1, CCDC32, CCDC88A, CCDC88C, CCL4, CCN2, CCND2, CCNG2, CD55, CD74, CD83, CDC42, CDC42SE1, CDK5R1, CDK8, CDON, CELA3A, CELSR2, CEP170, CEP97, CERKL, CFI, CFL1, CHD7, CIDEB, CITED2, CKAP2, CKB, CKS2, CLDN3, CLIP3, CLK4, CLPS, CLSTN3, CNN3, CNOT6L, CNPY3, COL14A1, COL1A1, COL1A2, COL3A1, COL6A1, COL6A3, COPG2, CPA1, CPA2, CPSF1, CREBBP, CRK, CRKL, CS, CSNK1G1, CSRNP3, CTBP2, CTRB1, DBN1, DCAF12, DCAF16, DCAKD, DCDC1, DCN, DCX, DDAH2, DDI2, DDX17, DDX39B, DDX56, DDX6, DENND2A, DIRAS2, DKK3, DLG5, DMPK, DMXL2, DNAJA1, DOCK7, DOCK8, DPAGT1, DPEP1, DPH1, DUOX1, DUSP10, DUSP2, DUSP7, DUSP8, E2F5, EDN3, EGR1, EGR2, EGR3, EGR4, EHMT2, EIF4EBP2, EIF4ENIF1, EIF4G2, EML4, EMSY, EP300, EPB41L4A, EPOR, ERF, ERP27, ETV3, EVA1B, EVI5, EYA3, FAM117B, FAM13B, FAM222B, FAM234B, FAM53C, FARP1, FAT1, FBLN1, FBXL20, FER, FERMT2, FGD4, FKBP1A, FLRT2, FLRT3, FLVCR1, FMNL2, FNBP1, FOSB, FOSL2, FOXP2, FRMD4B, FSTL1, GATAD2B, GCK, GEMIN7, GHRL, GIPR, GIT2, GLIPR2, GLUL, GNG2, GOPC, GP2, GPC3, GPRIN3, GPS1, GPX7, GRB2, GSK3A, GSTM1, GSTM2, GSTM3, H1-1, H1-3, H2AC11, H2AC14, H2AC6, H2AC8, H2AX, H2BC12, H3C11, H3C12, H3C2, H4C8, HAPSTR1, HBA1, HBA2, HBB, HBG1, HBG2, HCFC1, HDAC2, HDGF, HECTD4, HEPACAM2, HIF3A, HMBOX1, HMGCR, HNF1B, HNRNPA0, HNRNPA2B1, HNRNPC, ID2, IDH2, IER2, IFITM3, IGF2BP2, IGF2BP3, IGFBP5, IGSF1, ILK, IMMP1L, ING3, INS-IGF2, INSM1, INTS6, IPO9, ISG20L2, ISL1, ISYNA1, IVNS1ABP, JUNB, JUP, KALRN, KANSL1, KBTBD2, KCNJ16, KCNJ2, KCNT2, KDM5B, KIF2A, KIF3C, KLF3, KLF4, KLF5, KLHDC8B, KLHL15, KLHL7, KMT2E, KPNA2, KPNA4, LAGE3, LARP1B, LASP1, LATS1, LCOR, LDB1, LGALS1, LIMK2, LIN7A, LINGO2, LLGL1, LPCAT1, LPCAT4, LRCH4, LUM, LYPLA2, MAB21L4, MAF1, MAFB, MAGED2, MAML1, MAML2, MAML3, MANEAL, MAP2K4, MAP4K5, MAPK14, MAPK8IP1, MARCHF4, MARK4, MARVELD2, MAT2A, MBD5, MCF2L, MCL1, MCU, MDM4, MED12, MED13, MED16, MED30, MEIS1, MEIS2, MEST, METAP1, METTL9, MEX3C, MFAP2, MFAP3, MICAL1, MINDY1, MKI67, MLF2, MOV10, MPHOSPH9, MRPL30, MRPL52, MSH6, MSMO1, MT1H, MTA1, MTCL2, MTHFD2L, MTMR2, MXD1, MXD4, MYLIP, MYO15B, MYT1, NAA40, NBPF1, NBPF10, NCBP1, NCOA7, NDN, NDST1, NEO1, NEURL1, NEUROG3, NFAT5, NFATC3, NFIB, NFYC, NID1, NIFK, NISCH, NKIRAS2, NKRF, NME7, NNAT, NOCT, NPAS4, NR4A1, NR4A2, NR4A3, NRAS, NRBP1, NRBP2, NREP, NRIP1, NSD1, NSD3, NSMF, NT5DC2, NUFIP2, NUTF2, NXF1, NXN, OBSL1, OGN, P3H1, PABPC1, PABPC1L, PALM, PAPOLG, PAPSS1, PBRM1, PBX2, PCGF2, PCNX3, PDCD10, PDK2, PDLIM4, PDLIM7, PEDS1, PEDS1-UBE2V1, PEX2, PFKL, PHAF1, PHB2, PHC1, PHF21A, PHF23, PHF6, PHKG2, PHYHIPL, PIAS1, PIAS3, PIGU, PIM2, PIP5K1A, PLAG1, PLD3, PLEKHB1, PLEKHH1, PLPPR5, PLS3, PLXNC1, PNRC1, POMGNT1, POSTN, POU2F1, PPDPF, PPFIBP1, PPP1CA, PPP1R11, PPP1R12A, PPP1R15B, PRCP, PRKAB2, PRMT1, PRMT2IP, PRRC2A, PSEN1, PTBP1, PTMS, PTN, PTP4A2, PTPN12, PTPRS, PTTG1, PXDN, PYY, QTRT1, R3HDM1, R3HDM4, RAB1B, RAB2B, RAB3D, RARRES2, RBM12, RBM34, RBM38, RBP1, REX1BD, RFX3, RFX7, RGS2, RNASE1, RNF167, RNF38, RPL10A, RPL28, RPL41, RPP21, RPS24, RPS26, RRM2, RTL5, RTL8C, RTN3, RUNX1T1, RUSC1, SAP130, SARNP, SBNO1, SCLT1, SCN9A, SEC24A, SEMA6A, SERPING1, SERTAD1, SERTAD2, SERTAD3, SESN3, SETD5, SETD6, SF3B1, SGMS1, SH3GLB2, SIAH2, SIK1, SIM1, SINHCAF, SKI, SLC12A6, SLC16A9, SLC22A5, SLC25A37, SLC25A53, SLC2A3, SLC31A1, SLC35D1, SLC35E2B, SLC37A4, SLC38A2, SLC39A10, SLC4A8, SMARCB1, SMARCD1, SMTN, SNAPC3, SOCS3, SOS2, SOX4, SP1, SP3, SPARCL1, SPAST, SPINK1, SQLE, SRCAP, SRF, SRM, SRSF2, SRSF3, SSH2, SST, ST6GAL1, ST6GALNAC5, STARD10, STAU2, STK38, STMN1, STRN4, STT3B, STXBP4, SULF1, SUPT20H, SVIL, SYCN, SYNGAP1, TAC3, TACSTD2, TAOK1, TBCB, TCF12, TCF4, TCTN1, TES, THBS1, THBS3, TIA1, TMEM107, TMEM115, TMEM131, TMEM184C, TMEM190, TMEM50A, TMEM98, TMPO, TMPRSS6, TMSB4X, TNPO1, TNPO3, TOB2, TOP1, TOP2B, TOR1AIP2, TOR2A, TP53I11, TPM1, TRAPPC5, TRIM24, TRIM28, TSC22D2, TSPAN14, TUBB1, TUBB3, TUBB4A, TUT7, TXNIP, TXNL4B, UBA1, UBE2E1, UBE2S, UBR2, UBTD2, UBTF, UBXN7, UCN3, UCP2, USP42, USP54, UTP4, VASH1, VCAN, VEZT, VIL1, VIM, VWA5B2, WASF1, WDR19, WDR47, YBX3, YWHAE, YWHAZ, ZBTB44, ZCCHC3, ZDHHC12, ZEB2, ZFP28, ZFP36L1, ZFTA, ZFX, ZFYVE16, ZKSCAN1, ZMYM2, ZMYM4, ZNF124, ZNF141, ZNF184, ZNF264, ZNF281, ZNF506, ZNF548, ZNF570, ZNF571, ZNF587, ZNF711, ZNF761, ZNF827, ZNF844, ZRANB1
Column: supp_db15-0039_DB150039SupplementaryData3.xlsx-supplemental_table3_heatmap_clu-Unnamed_4
Caption: Supplementary Data

Genes (735): AASDHPPT, ABCC5, ABCE1, ABHD18, ABI2, ACAD8, ACAP2, ACOX1, ACTL6A, ACTR2, ADI1, ADNP, AFTPH, AGTPBP1, AHCTF1, AHCY, AHCYL2, AHSP, AK9, AKAP11, AKAP9, ALDH3A2, ALMS1, ANKRD13A, ANKRD17, ANKRD37, ANKRD54, ANKS1B, ANP32A, AP2B1, AP2M1, APOOL, APPBP2, ARF4, ARHGAP32, ARID1B, ARIH1, ARL2BP, ARL4C, ARL4D, ARL6IP1, ARMCX2, ARMCX6, ARNT, ASB3, ASCC3, ASH1L, ATF1, ATF7, ATG3, ATM, ATP10D, ATP13A1, ATP1B3, ATP5PO, ATP6V1A, ATP6V1B2, ATPAF1, ATXN3, ATXN7L3B, AUH, AZI2, AZIN1, BACH1, BAZ1B, BDP1, BLMH, BLTP1, BMPR1A, BOD1, BOLA3, BPNT2, BPTF, BRD3, BRD8, BRWD1, BTF3L4, C14orf119, C2CD5, C4orf33, C5orf24, CACUL1, CADPS, CALU, CAMSAP2, CAPRIN1, CBX1, CBX5, CCDC14, CCDC28B, CCL2, CCND1, CCNT1, CCNY, CCT2, CCT8, CCZ1, CD200, CDC26, CDC27, CDC42EP3, CDC42SE2, CDC5L, CDK5, CDK6, CELA3B, CEP112, CEP350, CEP57, CEP63, CERT1, CETN2, CFAP210, CFDP1, CHCHD7, CHD8, CHD9, CHM, CIBAR1, CKAP5, CLASP1, CLASP2, CLDN4, CLDND1, CLK1, CLK2, CLNS1A, CLPX, CNOT4, CNOT6, CNOT7, COG3, COG4, COG6, COP1, COPB2, COPS4, COPS5, COPS9, COQ10A, COQ4, COX20, COX5A, CPLANE1, CREB1, CRNKL1, CSNK2A1, CSTF3, CTCF, CTDSPL, CTNNB1, CTRB2, CTRC, CUL4B, CWC15, CWC27, CYB5A, DAPK1, DBNL, DCAF10, DCAF5, DCP1B, DCTN5, DDHD2, DDX3X, DDX46, DDX47, DECR1, DEDD, DHCR7, DHX36, DIABLO, DICER1, DKC1, DLG4, DMTF1, DMXL1, DNAJA2, DNAJC15, DNAJC21, DNAJC9, DNALI1, DPF2, DPY19L3, DRG1, DUSP11, DYM, DYNC2LI1, DYNLL1, DYRK2, EDRF1, EEF1B2, EIF3E, EIF4A2, EIF5B, ELAVL1, ELOA, ELOC, ELOF1, ELP4, ENY2, EPC2, ERBIN, ESD, ESYT2, EVL, EXD2, EXOC7, EXOSC4, EXT2, FAM120AOS, FAM241B, FAM91A1, FAR1, FBXL2, FBXL3, FBXL4, FDFT1, FEM1B, FGF14, FGFR1OP2, FN1, FNBP1L, FOS, FOXA2, FRYL, FTO, FUBP1, FUT8, FYRD1, GABARAP, GABBR1, GALC, GATC, GDAP1, GDE1, GDI2, GLA, GLCE, GLG1, GLOD4, GLT8D1, GMPS, GNB1, GNL3, GOLGA7, GOLPH3, GPATCH2, GPBP1, GPHRA, GRAMD2B, GSE1, GSK3B, GSPT1, GTF2B, GTF2I, GTF3C4, HDAC1, HDDC2, HDIP1, HES1, HEXIM1, HIKESHI, HIVEP1, HLTF, HMGN1, HNRNPA3, HNRNPD, HNRNPK, HNRNPU, HNRNPUL2, HOOK3, HP1BP3, HSD17B4, HTATSF1, HYDIN, IAH1, IDH1, IFT46, IFT52, IMP3, INPP5F, INTS3, INTS4, IPO5, IRF2, IRF2BP2, ITGAE, ITGB1BP1, JMY, KANSL1L, KATNBL1, KCTD20, KDM1A, KDM3A, KIAA1958, KIDINS220, KIF3A, KIFAP3, KIFBP, KLHDC10, KLHL2, KMT5B, KPNA3, KPNB1, LAMC1, LARS1, LCORL, LDHB, LDOC1, LEO1, LMBR1, LMBR1L, LNPEP, LOC728392, LRCH3, LRIG3, LRP6, LRPPRC, LRRC41, LTV1, LYRM1, MAGED4B, MAGEH1, MAL2, MAP2K2, MAP6, MAPK1, MAPKAP1, MBTPS2, MCCC2, MCFD2, MED1, MED17, MED24, MEF2A, METAP2, METTL26, MFAP1, MFN1, MGA, MGAT4B, MIB1, MIOS, MKLN1, MKRN1, MLLT10, MOB1A, MON2, MPHOSPH6, MPZL1, MRAP2, MRFAP1L1, MRPL34, MRPL42, MRPS30, MRPS35, MRPS6, MRS2, MSL1, MSL2, MT1G, MTCH2, MTFR1L, MTMR4, MTREX, MTX2, MYCBP2, MYO9A, NAA35, NAF1, NANOS1, NBPF12, NBPF14, NBPF15, NCOA3, NDUFB3, NEK7, NELFA, NIPSNAP1, NLK, NMD3, NOA1, NOAZFP, NOL11, NOL4, NPEPPS, NR2F6, NRDC, NSD2, NSDHL, NUCLEOLIN, NUMB, NUP50, NUP58, NUP62, NUP88, OARD1, OAZ2, OGA, OLA1, OSBP, OSBPL8, OTUD4, OXCT1, OXSR1, PA2G4, PAICS, PAK2, PANK2, PANK3, PBXIP1, PCM1, PCMTD1, PCNA, PCNX4, PCP4, PDCD5, PDCD7, PDHB, PDS5B, PDZD11, PEG3, PHF10, PHF14, PHF20L1, PHF3, PHKB, PIAS2, PICALM, PIGF, PIK3C2A, PIK3C3, PIK3R3, PIKFYVE, PIM1, PIP4K2B, PITPNB, PKN2, PKP4, PLK2, POLK, POLR1C, POLR1D, POLR1H, POLR2B, POR, PPIP5K2, PPM1B, PPP1CC, PPP2R2A, PPP3R1, PPP4R3A, PPP6C, PPTC7, PRKAA1, PRKAG1, PRKCI, PRMT5, PRMT9, PRP4K, PRPF38A, PRPS1, PRSS1, PSD3, PSIP1, PSMA2, PSMA4, PSMA6, PTDSS1, PTMA, PTOV1, PTPN2, PUM2, PWP1, PWWP2A, PYGO2, QSER1, RAB10, RAB33B, RAB3IP, RAB5B, RAB6A, RABGAP1L, RAD21, RAD51C, RALA, RALGAPB, RALGPS1, RANBP9, RARS1, RARS2, RASA1, RBBP4, RBBP7, RBFOX2, RBIS, RBM17, RBM22, RBM5, RBM8A, RBPJ, RBPMS, RCN2, REV3L, RHOBTB3, RHOT1, RIOK1, RNF146, RNF214, RNF5, RNF7, RNF8, RO60, RPA2, RPL22L1, RPL23, RPL26, RPL29, RPL31, RPL34, RPL35A, RPL37A, RPL5, RPL6, RPL7, RPL7A, RPS14, RPS15A, RPS16, RPS21, RPS27, RPS27A, RPS5, RRAGB, RSL1D1, RSRP1, RTCA, RTF1, RTRAF, RWDD1, SACM1L, SALL2, SCCPDH, SDCCAG8, SEC24B, SEC61A2, SEC62, SELENOT, SENP2, SENP7, SEPHS1, SEPTIN7, SERF1A, SERINC3, SESTD1, SET, SF3B3, SF3B5, SH3BGRL2, SHOC2, SHPRH, SIK2, SIN3A, SIRT1, SKIC3, SKP1, SLAIN2, SLC19A2, SLC25A14, SLC25A3, SLC25A6, SLC2A1, SLC30A1, SLC30A8, SLC35E2B, SLC35F5, SLC37A3, SLF2, SMARCA5, SMC2, SMCO4, SMG1, SMG7, SMPD4, SNRPB2, SNX25, SNX27, SNX5, SNX7, SOCS4, SON, SORBS2, SOS1, SPOPL, SPTY2D1, SRPRB, SRSF6, SSNA1, STAG1, STARD4, STARD7, STAT2, STAU1, STK39, STMP1, STRIP1, STX6, SULT1A4, SUMO2, SYNRG, SYT11, TAB2, TAF9B, TAGLN3, TANK, TASOR, TBC1D19, TBCK, TBP, TCP1, TCTN3, TDG, TERF1, TERF2IP, TFCP2, TFF3, THOC2, TIAL1, TIMCC, TIMM10B, TIMM8B, TLK2, TMEM132B, TMEM14A, TMEM179B, TMEM260, TMEM87A, TMEM97, TMX2, TOB1, TOMM22, TOPORS, TOR1A, TP53INP1, TPD52L2, TPR, TPT1, TRA2A, TRAPPC13, TRIAP1, TRIM27, TRIM32, TRIQK, TSC1, TSEN34, TSLIG2, TSPYL4, TTC21B, TTLL7, TUBB4B, TUG1, TUNAR, TUT4, U2SURP, UAP1, UBA3, UBE2Z, UBE4B, UBFD1, UBL7, UBN2, UBP1, UCKL1, UHRF2, UNC119, USP48, USP8, USP9X, USPL1, UTP11, UTP6, UTRN, VCF2, VDAC1, VDAC2, VMP1, VPS13B, VPS35, VPS45, VPS4B, VPS8, WDFY3, WDR1, WDR41, WNK1, WSB1, XPO7, XRCC5, XTBD1, YLPM1, YPEL2, YPEL3, YWHAB, YWHAG, ZBTB1, ZBTB11, ZBTB6, ZC3H12C, ZC3H13, ZCCHC18, ZDBF2, ZDHHC6, ZMAT2, ZMYM3, ZMYM5, ZNF10, ZNF106, ZNF121, ZNF140, ZNF146, ZNF195, ZNF22, ZNF263, ZNF280D, ZNF326, ZNF407, ZNF518A, ZNF562, ZNF638, ZNF664, ZNF789, ZSWIM7, ZYG11B, ZZZ3
Column: supp_db15-0039_DB150039SupplementaryData3.xlsx-supplemental_table3_heatmap_clu-Unnamed_5
Caption: Supplementary Data

Paper: PMC4542439 (part 1 of 2)
